Gene lists read by software from the paper's tables and supplementary files (Rummagene). Names were converted to human gene symbols, whatever the organism studied; row order is not kept.

Genes (16): HTR2C, CYP2C9, CYP2C19, EPHX1, GRIK4, COMT, ABCB1, SLC6A4, DRD2, CYP3A5, HLA-A, OPRM1, CYP2D6, UGT1A4, HTR2A, HLA-B
Column: 40345_2020_Article_184.nxml--Gene
Caption: The Cytochrome P450 (CYP) superfamily of proteins (2D6, 2C9, 2C**1**)  Potential content of commercial PGT+CYP2D6CYP2C19HLA-BCYP2C9GRIK4DRD2SLC6A4EPHX1HLA-AHTR2AHTR2COPRM1ABCB1COMTCYP3A5UGT1A4

Paper: PMC7338319
